Gene lists read by software from the paper's tables and supplementary files (Rummagene). Names were converted to human gene symbols, whatever the organism studied; row order is not kept.

Genes (10): BMP4, CD209, DNAJC21, DYNC2LI1, FBXL8, FLNA, HYOU1, IBA57, MYH7, TNFRSF13C
Column: DataSheet1.docx-0-Gene
Caption: Click here for additional data file

Paper: PMC9023866
